Paper: PMC4572586
Source: Rummagene, which extracts columns of genes from supplementary tables. Genes are given as human symbols even where the study used another organism, and not in the table's order.

Column: rru074.nxml--Gene_symbol
Caption: For gene expression analysis of all six housekeeping genes (**1**)  List of endogenous genes selected for this study18SACTBB2MGAPDHMT-ATP6CDKN1A
Genes (5): ACTB B2M CDKN1A GAPDH MT-ATP6
